Paper: PMC11150407 (part 25 of 37)
Gene lists read by software from the paper's tables and supplementary files (Rummagene). Names were converted to human gene symbols, whatever the organism studied; row order is not kept.

Column: 41467_2024_48953_MOESM6_ESM.xlsx-Table_S3-5-Unnamed_35
Genes (468): AAAS, ABCA3, ABCB4, ABCD2, ACADM, ACADS, ACAT2, ACD, ACOT12, ADCY4, ADCY6, ADCY7, ADCY8, ADCY9, ADIPOQ, ADORA3, ADRA2C, ADRB3, AFDN, AGMAT, AGPAT3, AIM2, AKR1C2, AKT1, AKT2, AKT3, ALDH7A1, ALG2, AP2S1, APH1B, ARHGAP4, ARHGAP6, ARHGDIB, ARPC3, ARSH, ATF2, ATG5, ATP6AP1, ATP6V0A1, ATP6V1B1, ATP6V1E2, ATP7A, ATP8B2, AURKB, AVPR1A, AZI2, B2M, BCL2L1, BCL2L11, BCR, BHLHA15, BID, BMPR2, BRCA1, BTC, BTK, BTRC, C3, CA9, CACNA1A, CACNB1, CAMK2G, CAPN1, CAPN2, CAPN9, CARD11, CASP10, CASP2, CASP3, CASP6, CASP9, CBL, CBLB, CCL16, CCN2, CCNA1, CCNB2, CCNC, CCND1, CCND2, CCND3, CCR5, CD1D, CD36, CD83, CDC23, CDC27, CDC45, CDH1, CDH5, CDH6, CENPT, CEPT1, CFD, CFH, CFL1, CFL2, CGA, CHP1, CHST2, CLASP1, CLP1, COL14A1, CPT1B, CREB3L4, CREBBP, CRHR1, CRKL, CSF2RB, CSF3R, CTNNA1, CXADR, CYP1B1, CYP4F12, CYP4F3, CYP4F8, D2HGDH, DAXX, DBNL, DEFB127, DHRS3, DHX38, DIAPH3, DLX5, DNAJA1, DPYSL5, DVL3, E2F1, E2F2, E2F3, E2F4, EDEM1, EGFR, EIF2B5, EIF2S1, EIF3F, EIF3G, EIF4E, EIF4G1, ELOC, ENOPH1, EP300, ERBB4, ERCC3, ERCC6L, EXT1, EZR, F11R, F2, F3, FADS1, FCSK, FGD2, FGF10, FGF9, FGFR3, FKBP14, FLNA, FMO1, FOXO1, FOXO4, FXN, FYN, FZD7, FZR1, GABRR2, GALC, GATA3, GATA4, GBP4, GNB1, GNG10, GNG2, GNG3, GNG8, GNGT1, GNGT2, GOT2, GRB10, GRB2, GRK2, GSTO1, GTF2H4, GTF3C1, GTSE1, GYG1, H2AC1, H2AX, HDAC7, HES5, HJURP, HK2, HLA-B, HLA-DMA, HLA-DMB, HLA-DOA, HLA-DOB, HLA-DPA1, HLA-DRB3, HNRNPU, HPN, HRAS, HSP90B1, HTR7, HYAL1, ICOS, IDH2, IFIT2, IFNA17, IFNB1, IGF2, IGFBP1, IKBKG, IL10, IL12B, IL18RAP, INS, IQGAP1, ITGA6, ITGAM, JAG1, JAG2, JAK1, JAK2, JAK3, JUND, KCNC4, KCNN2, KHSRP, KIF3C, KIFC3, KLK3, KLKB1, KPNA1, KPNA3, LAMC3, LCAT, LPAR2, LPAR5, LRIG1, LSM10, LSM3, LSM6, M6PR, MAFF, MANEA, MAP2K1, MAP2K2, MAP2K3, MAP2K4, MAP2K6, MAP3K10, MAP3K11, MAP3K8, MAPK1, MAPK3, MAPK8, MAPK9, MAT1A, MDK, MECOM, MED14, MEF2C, MFGE8, MLH1, MLST8, MSR1, MT-ND2, MT-ND6, MTOR, MYC, MYD88, MYH7B, NBN, NCK1, NCKAP1, NDFIP1, NDUFV1, NFKB1, NLK, NMNAT2, NOS1, NOS2, NPPB, NR0B2, NR1D1, NR1I3, NR4A1, NR6A1, NRAS, NT5C, NTRK1, NTRK2, NUP153, NUP85, OR5P2, ORC4, P3H2, PAK1, PAK4, PCK2, PDE8B, PDGFC, PENK, PEX11B, PICALM, PIK3R1, PIK3R2, PLA2G10, PLA2G4A, PLA2G4D, PLCB1, PLD1, PLD4, PLN, PLPP2, POLL, POLR2B, POLR2G, POU3F2, PPBP, PREX1, PRKAA1, PRKACA, PRKACB, PRKACG, PRKAG1, PRKAR1B, PRKCA, PRKCB, PRKCD, PRKCE, PRKCG, PRKCH, PRKCI, PRKCZ, PRKDC, PRKG1, PSMA7, PSMB10, PSMD2, PSMD6, PSMD8, PSME2, PSME4, PSTPIP1, PTK2, PTK2B, PTPRJ, PYCARD, RAB27B, RACGAP1, RANBP2, RAP1B, RBPJ, RDH10, RGS21, RHEB, RICTOR, ROCK1, RPA1, RPA2, RPA4, RPL13, RPL41, RPN1, RPS27A, RPS3, RPS6KA4, RPS6KB1, RXRA, S100A12, SAP18, SEC31A, SELE, SERPINB5, SF3B4, SF3B5, SFN, SH2B2, SH3GL2, SHH, SLC11A2, SLC17A7, SLC18A2, SLC1A6, SLC1A7, SLC25A12, SLC38A2, SLC3A2, SLC4A2, SLC6A14, SLC9A1, SLIT2, SMAD3, SNAP29, SNAPC2, SNUPN, SOCS1, SOD1, SOD2, SPTA1, SRP14, SRSF9, SSR1, SSRP1, ST3GAL3, ST3GAL4, ST3GAL6, ST8SIA4, STAG1, STAM, STARD13, STAT2, STAT3, STAT4, STK36, SULT2A1, SVIL, SYNJ1, TAF7L, TALDO1, TARS1, TAS2R31, TBL1X, TCF7L2, TGS1, THPO, TIMP1, TNFRSF10D, TNNI2, TNNT1, TOPBP1, TPM1, TPO, TRAF1, TRAF2, TRAF3, TRAF6, TREH, TRRAP, TUBB4A, UBB, UBE2D1, UBE2D4, UCK2, UCP2, UGP2, UGT2A3, UGT2B10, UGT2B4, UQCR10, UQCRB, VASP, VEGFD, WASF1, WASF3, WNT10B, WNT3A, WNT4, WWTR1, XBP1, XPO1, YES1, YWHAQ, ZAP70, ZFYVE9, ZNF268

Column: 41467_2024_48953_MOESM6_ESM.xlsx-Table_S3-5-Unnamed_36
Genes (437): AAAS, ABCA6, ABCD3, ACADL, ACKR4, ADCY2, ADCY3, ADCY7, ADCY8, ADRA2A, AGPAT4, AKT1, AKT2, AKT3, ALCAM, ALDH1B1, ALDH3B2, ANK3, AP2M1, AP4B1, APBB1, APC2, APH1A, APPBP2, AR, ARHGAP10, ARHGEF10L, ASCL1, ATP5F1A, ATP6V0C, ATP6V1B2, ATP6V1C1, ATP6V1C2, ATP8B1, ATP9B, AVPR1B, AZIN2, BARD1, BCO1, BNIP3L, BOC, BSG, BTK, C5, CA1, CACNB2, CALML5, CAPN2, CAPNS2, CARD11, CASP3, CASP9, CAT, CBL, CBLB, CCNA1, CCNB1, CCND1, CCND2, CCND3, CD36, CD3E, CD82, CDC42, CDH1, CDH5, CENPA, CES2, CHD8, CHEK1, CHEK2, CHST14, CHST5, CHUK, CLDN2, COL15A1, COL2A1, COX6A1, COX7A2L, COX8A, CPT1A, CPT1B, CREB1, CREB3L3, CREB3L4, CREBBP, CRK, CRKL, CSNK1E, CTTN, CUX1, CXCR4, CYP2A6, CYP2J2, CYP2W1, CYP4B1, CYP4F12, CYSLTR2, DAG1, DAXX, DEFB103A, DEFB126, DHRS4, DNAJB9, DSE, DUOX2, E2F1, E2F3, E2F4, E2F5, EGFR, EIF2B4, EIF3D, ELOB, ENPP6, ENPP7, EPHX2, EPO, EPRS1, ERBB2, ERCC3, ERCC6, ETS1, EXT2, F2, F5, F7, FGD3, FGF20, FGF8, FGFR2, FOS, FOXO1, FOXO3, FUT8, FYN, FZD2, FZD4, FZD6, FZD9, GADD45A, GALNT17, GAPDH, GIT1, GJA1, GJB1, GLB1, GMDS, GNA14, GNAQ, GNB1, GNG2, GNG3, GNG4, GNG5, GNG7, GNGT1, GNPAT, GRAP2, GRB2, GRB7, GSK3B, GSTK1, GSTO1, GSTP1, GSTT2B, GYG2, H2AC7, H2BC3, HDAC7, HGF, HLA-C, HLA-DMB, HLA-DQA1, HLA-DQA2, HLA-DRB4, HLA-DRB5, HLA-G, HMOX1, HNRNPR, HRAS, HRH1, HSD17B4, HTR6, IFNA10, IFNA13, IFNA14, IFNA21, IFNGR2, IGF1, IGF1R, IL12A, IL12B, IL12RB1, IL20RB, INHBA, INS, ITCH, IZUMO1R, JAG1, JAG2, JAK1, JAM2, JUN, JUND, KCNA3, KCNN3, KIF18A, KIF3B, KIR2DL5A, KLRC1, KPNA4, KRAS, LAMC2, LCK, LDLR, LIPC, LMAN1, LPAR3, LSM5, LY9, MAP2K1, MAP2K2, MAP2K3, MAP2K4, MAP2K6, MAP3K5, MAP3K7, MAP4K1, MAPK1, MAPK3, MAPK8, MAPK9, MAVS, MCL1, MED27, MEF2C, MFN2, MGAT1, MKNK1, MSX1, MT-ATP6, MT-ND1, MT-ND5, MUC7, MUTYH, MYB, MYCT1, MYL11, NCAN, NCK2, NFIX, NFKB1, NGFR, NMNAT1, NOX4, NPFFR1, NR4A3, NRAS, NT5C3A, NTRK3, NTSR1, NUP155, NUP205, NUP62, NUP88, OR13H1, OXCT1, PABPN1, PAK1, PAK3, PAK4, PAN3, PCF11, PCK1, PDE4A, PDE4D, PDE4DIP, PDE8A, PDGFC, PDK1, PDP2, PDPK1, PF4, PFDN1, PGF, PHKA2, PIK3CG, PIK3R1, PIK3R2, PIP4K2A, PKLR, PLA2G4A, PLCB2, PLCG1, PLCZ1, PLK1, PLPP3, PMM1, POLR2C, POLR2H, PPARGC1A, PPIB, PPP1CC, PREX1, PRKAA1, PRKACA, PRKACB, PRKACG, PRKAR1A, PRKAR1B, PRKCA, PRKCB, PRKCD, PRKCE, PRKCG, PRKDC, PRKX, PRL, PSMA4, PSMD2, PSMD3, PSMD4, PSMD5, PSMD7, PSMD8, PSMD9, PSME3, PSME4, PTK2, PTK2B, PTPRG, PTPRK, PTTG2, RAC1, RAD17, RAD50, RAG2, RANBP2, RAP1A, RAP1B, RBBP7, RBBP8, RBPJ, RELA, REPS2, RFC4, RGS21, RNF111, RNF8, ROCK2, RPA3, RPL12, RPL19, RPL3L, RPS20, RPS27A, RPS6KB1, RRAD, RXRA, RXRB, RXRG, S100A10, SELE, SELP, SERPINA1, SERPINE1, SH2B1, SIAH1, SIAH2, SKA1, SLC11A2, SLC18A2, SLC2A2, SLC39A5, SLC6A12, SLC6A15, SLC7A1, SLC9A1, SMAD3, SNAPC2, SNAPC3, SNRPD1, SOCS2, SRC, SRPRA, SRSF1, ST3GAL4, STAG2, STAT1, STAT5A, STX3, SUPT5H, TAB3, TAF9B, TAS2R38, TBL1X, TBL1Y, TBP, TCF7L1, TCN2, TGS1, THY1, TK1, TMED9, TNFSF12, TNNC1, TNNT2, TPM1, TRAF2, TRAF6, TRPC1, TRPC6, TSPYL2, TUBA1B, TUSC3, UBE2D1, UBE3A, UGT1A4, UGT2B17, UXS1, VAC14, VASP, VDAC1, VHL, VPS37B, VTN, WASF2, WNT1, WNT10A, XPC, XPO1, XRCC5, YES1, YWHAH, ZFYVE9, ZNF19

Column: 41467_2024_48953_MOESM6_ESM.xlsx-Table_S3-5-Unnamed_37
Genes (446): ABCA7, ABCB1, ACER1, ACKR1, ACKR3, ADCY2, ADCY5, ADCY6, ADCY7, ADIPOQ, AFP, AGPAT5, AKR1C1, AKT1, AKT2, AKT3, ALDH1A1, ALDH1B1, ALDH2, ALDH3A2, ALDH3B1, ALKBH3, ALS2, AMDHD2, ANK3, APH1B, APOBEC3G, AR, ARC, ARFGAP1, ARG1, ARHGAP4, ARHGEF11, ARHGEF15, ARPC3, ARPC4, ARPC5, ARRB2, ARSK, ARSL, ATP5F1C, ATP6AP1, ATP6V0B, ATP6V1H, ATP9A, AURKA, B2M, BANF1, BCAN, BCL2L11, BMAL1, BTK, BTRC, C2, C9, CACNA1C, CACNB2, CAMK2G, CAMP, CAPN3, CAPNS1, CAPNS2, CASP10, CASP3, CASP6, CASP7, CAT, CBY1, CCL2, CCN1, CCND1, CD36, CD3D, CD8B, CDC26, CDC42, CDH1, CDH4, CDKN2A, CEP290, CEP63, CFI, CFLAR, CFTR, CHEK1, CHN2, CHST13, CHST6, CHST9, CHUK, CIITA, CLSPN, COL18A1, COL2A1, COL4A1, COMP, CPT1A, CR1, CREB3, CREB3L2, CREBBP, CRKL, CSF1, CSK, CSN2, CSNK1D, CSNK1G1, CTLA4, CTSD, CYBB, CYP27A1, CYP2A7, CYSLTR1, DBNL, DEFB125, DGKQ, DHH, DHRS3, DHX38, DNAH17, DPYSL3, DSCAM, DVL1, DYRK1A, E2F1, E2F5, EDARADD, EDEM2, EEF2, EHD3, EHHADH, EIF2B3, EIF3E, EIF3G, EIF5, ELANE, ELK1, ELOC, EPHX1, ERBB2, ERBB4, ERCC8, ERO1A, ESR2, ETFDH, EXOSC4, EXOSC6, F2, F7, FADD, FARS2, FASN, FCER1A, FCGR3A, FGF18, FGF19, FGF2, FGF20, FGFR1OP2, FGFR4, FMO2, FOS, FOXO1, FYN, FZD2, FZD3, FZD5, GABRR1, GATA3, GBP1, GBP2, GLS, GMPPA, GNA15, GNAQ, GNAT3, GNB3, GNG11, GNG3, GNG5, GNG8, GNGT1, GNGT2, GOSR2, GPC6, GPR183, GRAP2, GRB10, GRB2, GRPR, GYPA, H2AC4, H2BC1, H2BC9, HDAC8, HES5, HLA-A, HLA-C, HLA-DOA, HLA-DOB, HLA-DPA1, HLA-DQA1, HLA-DRB1, HLA-DRB3, HLA-E, HRH4, HSD11B1, HSD11B2, HSF1, HTR3D, IDH3A, IFNA14, IFNA16, IGF1, IGF2, IKBKG, IKZF1, IL17RD, IL2RA, ITGAV, ITGB1, ITM2B, ITPR1, JAG1, JAK2, JMJD7-PLA2G4B, KCNA4, KCNN4, KDR, KIF3A, KIT, KLK3, KRAS, LAMA5, LPAR4, LSM4, M6PR, MAP2K1, MAP2K2, MAP2K3, MAP2K4, MAP2K5, MAP3K11, MAP3K5, MAP3K6, MAP3K7, MAP3K8, MAPK1, MAPK3, MAPK8, MC1R, MED11, MED29, MLH3, MSX2, MT-ATP8, MT-ND4, MTMR14, MUC5B, MYC, NAT1, NCAM1, NCSTN, NDUFV3, NET1, NGF, NOCT, NOD1, NOS2, NOS3, NPFFR2, NR4A3, NRAS, NT5M, NUP155, NUP35, NUP88, OCLN, OGDH, OR14J1, OR14K1, PABPN1, PAN2, PANX1, PARD6G, PCK2, PDE1C, PDE4C, PDE4D, PDE8B, PDGFB, PER3, PERP, PFDN2, PFKFB1, PGAM1, PGD, PGM1, PGS1, PHKA1, PIK3R1, PIP4K2A, PIP5K1C, PKM, PKN1, PLA2G4A, PLA2G4B, PLBD1, PLCB3, PLCE1, PLCG1, PLD3, PMF1, PNOC, POLR1C, POLR2E, POLR2I, PPARGC1A, PPP1CC, PPP1R15A, PPP3CA, PPP3CC, PRKACG, PRKAR1A, PRKAR1B, PRKCA, PRKCB, PRKCD, PRKCE, PRKCG, PRKCH, PRKCI, PRKCQ, PRKCZ, PRRC2A, PSMA5, PSMA6, PSMD1, PSMD3, PSMD4, PSMD5, PSMD6, PSMD7, PSME2, PSME4, PTBP1, PTGDR, PTK2, PTK2B, PTPN6, PTPRH, PTTG1, PUM1, PYCARD, PYGL, RAB6A, RAC3, RACGAP1, RAD21, RAE1, RALGDS, RAP1B, RFC5, RGS20, RHPN2, RIGI, ROBO1, ROCK2, RPA1, RPL15, RPL18, RPN2, RPS27, RPS27A, RPS6KA1, RRN3, RSF1, RXRB, S1PR1, SCN7A, SERPINE1, SF3B6, SHH, SLC16A10, SLC16A3, SLC18A3, SLC22A11, SLC25A13, SLC34A1, SLC7A10, SLIT1, SMAD2, SMAD3, SMC3, SNAI2, SNAPC3, SNAPC4, SNF8, SNRPD3, SOD3, SPAG9, SPP1, SPRY2, SRSF2, ST3GAL4, STAT1, STAT3, STAT5A, STAT5B, STK11, STX2, STXBP4, SUMO1, TAB2, TAF1, TAS2R39, TCF7L1, TCN1, TERT, TFE3, TGIF2, TJP1, TMPRSS11D, TNFRSF10B, TNFRSF10C, TNFRSF17, TNNC1, TNNI3, TNNT3, TNS1, TPM1, TPR, TRPC7, UBE2D2, UBE2D3, UCK1, UGT1A3, UGT2B7, VTN, WNT10B, XBP1, YY1, ZFP36L2, ZMIZ1, ZNF264, ZNF267

Column: 41467_2024_48953_MOESM6_ESM.xlsx-Table_S3-5-Unnamed_38
Genes (436): ABCA4, ABCD4, ACACA, ACKR2, ACLY, ADAM17, ADCY4, ADCY6, ADCY7, AGPAT5, AKR1C4, AKT1, AKT2, AKT3, ALDH2, ALDH7A1, ALDH9A1, ANK1, AOX1, AP1S3, AP4B1, APC2, APH1A, AR, ARHGAP5, ARHGAP8, ARHGDIB, ARPC2, ARPC3, ARSF, ARSI, ATP2B4, ATP6V0A1, ATP6V0A2, ATP6V1A, BCL2L1, BCO2, BDKRB2, BIRC2, BRD2, BRIP1, BTK, BTRC, CACNA1B, CACNA1C, CACNB3, CALML5, CAPN1, CAPN7, CASP1, CASP8, CCN1, CCND1, CCNE1, CCNT2, CD2AP, CD79B, CD8A, CDC14B, CDC23, CDC27, CDH1, CDH9, CER1, CFH, CFL1, CHEK1, CHL1, CHN1, CHRD, CHST15, CHST3, CHSY3, CHUK, CISH, CLP1, CNTRL, COL12A1, COL16A1, COL4A3, COMMD3-BMI1, COX7A1, COX8C, CPT2, CREBBP, CRK, CROT, CSF3, CSK, CSNK1G3, CXCR3, CXXC1, CYP2A7, CYP2C18, DAXX, DCC, DEFB124, DHFR, DHH, DHRS9, DHX38, DLX6, DMD, DPYSL4, DVL1, E2F1, E2F2, E2F3, EDEM3, EGR1, EIF4E, EIF4G1, EIF4G3, ELOA, ELOB, ENC1, ENPP3, EP300, EPOR, ERBB2, ERBB3, ERCC2, ESR1, EXOSC3, EXOSC5, EXT1, F2, F7, FAT1, FBXL3, FCER1A, FGA, FGF17, FGF18, FGFR1, FGFR3, FKBP1A, FMO3, FUT8, FZD1, FZD8, GADD45A, GADD45B, GAS6, GBP3, GBP5, GEMIN5, GGCT, GHR, GJB3, GMPPA, GMPPB, GNAI1, GNAS, GNB1, GNB5, GNG10, GNG11, GNG2, GNG3, GNG5, GNG7, GNG8, GNRHR, GORASP1, GOT1, GRB10, GRB2, GRIA4, GRPR, H2AC6, H2AC7, H2BC21, H2BC5, HADHA, HBG2, HERPUD1, HEY2, HLA-A, HLA-B, HLA-DPA1, HLA-DQA1, HLA-DQA2, HLA-DRB1, HLA-DRB5, HLA-E, HLA-F, HNF4A, HNRNPU, HRAS, HRH3, HSPG2, HTR4, ICAM1, IDH3A, IFNA16, IFNA6, IFNGR1, IGF1, IGF2, IGFBP2, IL11, IL12B, INPP5D, INS, IRAK1, IRAK2, IRAK4, ISG15, ITGA1, ITGA2B, ITGB7, ITPA, JAG2, JAK2, JUNB, JUND, KCNA5, KCNJ5, KCNMA1, KCNU1, KDR, KIR2DL5A, KLF10, KRAS, LSM3, LSM7, MAGOH, MAP2K1, MAP2K2, MAP2K3, MAP2K4, MAP2K5, MAP3K14, MAP3K5, MAP4K4, MAPK1, MAPK3, MAPK8, MARCKSL1, MASP2, MC1R, MDM2, MED15, MED24, MOCS3, MT-ND3, MTOR, MUC17, MYB, MYC, MYL12A, MYLK, NAA50, NBN, NCK1, NCSTN, NDUFB2, NDUFV3, NFKB1, NGF, NHERF2, NKX2-5, NOS3, NQO1, NR4A2, NRAS, NSD1, NTRK1, NUP153, NUP43, NUP62, OR14J1, OR7A10, ORC2, ORC3, OXTR, PAK2, PAK4, PAK6, PAPSS1, PARD6A, PARD6B, PARP1, PCK1, PCNT, PCYT1A, PDE1B, PDE4B, PDE8A, PDGFA, PDGFD, PDIA3, PDIA4, PDK3, PDP1, PDPK1, PEG10, PFKP, PIK3R1, PIP4K2B, PIP5K1C, PITPNB, PLA2G4B, PLA2G4E, PLCB1, PLCE1, PLCG1, PLCZ1, PNOC, PNP, POLR1D, POLR2F, POLR2J, PPARA, PPARGC1B, PPP3CA, PPP3R1, PRKACB, PRKACG, PRKAR1A, PRKAR1B, PRKAR2B, PRKCA, PRKCB, PRKCD, PRKCE, PRKCG, PRKCH, PRKCI, PRKCZ, PRKD1, PRMT5, PROC, PSMA2, PSMA6, PSMA7, PSMD1, PSMD3, PSMD4, PSME1, PSME2, PSME3, PTK2, PXN, PYGM, RAC1, RAE1, RALGDS, RFC2, RICTOR, RIGI, RIPK2, RNF6, RPL27A, RPL41, RPS23, RPS26, RPS5, RPTOR, RUVBL1, SAA2, SAP18, SCIN, SDC1, SEH1L, SELE, SF3B1, SF3B3, SGO2, SH2B1, SKP1, SLA2, SLC1A7, SLC25A6, SLC39A4, SLC44A1, SLC6A14, SLC6A6, SLC7A2, SMAD4, SNAPC4, SNW1, SNX1, SREBF1, SREBF2, SRP72, STAG3, STAT1, STAT5A, STAT5B, STAT6, STMN1, TAB1, TAF1A, TBL1X, TBX21, TCAP, TCEA1, TERF1, TGS1, TJP2, TK2, TNF, TNFRSF14, TNN, TPD52L1, TPMT, TRAF4, TRAF6, TRIB3, TSHR, UBC, UBE2D2, UBE2D4, UBE3B, UGT2A2, UGT2B15, UQCRB, UQCRFS1, VAPA, VPS37C, WFS1, WNT1, WNT10A, WNT3A, WWTR1, XRCC5, XRCC6, YARS2, YES1, YWHAZ, ZFPM1, ZFYVE28, ZNF148, ZNF263

Column: 41467_2024_48953_MOESM6_ESM.xlsx-Table_S3-5-Unnamed_39
Genes (435): ABCA8, ABCB7, ACTB, ADAM10, ADCY9, ADCYAP1, ADGRF5, ADIPOQ, AGXT2, AHCTF1, AKAP5, AKR1C3, AKT1, AKT2, ALDH1A2, ALDH2, ALDH3A2, ALOX15B, ANAPC13, ANK2, AP1M1, AP1S2, AP2S1, APCS, APOBEC3G, ARHGAP35, ARHGAP9, ARHGEF18, ARPC4, ARSD, ARSJ, ATP5F1C, ATP6AP1, ATP6V1B1, ATP6V1C2, ATP6V1D, AZIN1, BCO1, BIRC2, BIRC3, BLNK, BUD23, C3, CACNA1D, CACNA1E, CACNB2, CACNB3, CACNB4, CAPN2, CAPN8, CASP2, CASP3, CASP4, CASP9, CBLB, CBLC, CCKBR, CCL11, CCL2, CCN1, CCN2, CCNA2, CCND1, CCR9, CD244, CD46, CD79A, CDC42, CDH2, CDKN1A, CDKN2A, CHEK1, CHEK2, CHRDL1, CHST2, CHUK, CLDN1, COL11A2, COL6A1, COMP, COX4I1, COX7A2, COX7A2L, CPT1C, CREB1, CREB3L3, CRH, CRK, CSF2, CSNK1D, CSNK1G2, CTSD, CTSK, CYP2A6, CYP4F11, DAPK2, DCTN1, DEFB123, DGKI, DPYS, DRD1, DRD2, DROSHA, DYNC1I2, E2F1, E2F2, E2F4, EDA2R, EEF2, EFTUD2, EGLN1, EIF3B, EIF3D, EIF3J, EIF4E, EIF4G1, EIF4G3, ELOB, ELOC, ERBB2, ERCC3, ERCC6, EVI5, EXOSC2, EXT2, F8, FARP2, FBXO32, FCER1G, FDFT1, FGB, FGD4, FGF17, FGF20, FGF23, FGFR3, FLI1, FPGT, FRAT1, FYN, FZD1, FZD2, FZD3, FZD6, FZD7, FZR1, GADD45A, GADD45B, GALR3, GANAB, GATM, GBA3, GBP2, GCLC, GEMIN6, GFUS, GLB1, GNA11, GNAQ, GNB1, GNB2, GNB3, GNG4, GNG5, GNG7, GNG8, GPAT2, GPC2, GPC5, GPNMB, GPR174, GRB2, GRB7, GRK2, GSTK1, GZMB, H2AC6, H2BC9, H3C15, HES1, HEY1, HEY2, HGS, HLA-A, HLA-B, HLA-C, HLA-DMA, HLA-DOA, HLA-DRB5, HLA-F, HLA-G, HNF4A, HPD, HRAS, HSPG2, HTR3E, IBSP, IDH3B, IFNA10, IFNA16, IFNA5, IGF1, IGF2, IGFBP6, IKBKG, IL10, IL12A, IL2RA, IL2RB, INSR, ISYNA1, ITSN1, JAK2, JAK3, JAM2, JUND, KCNA6, KCNJ6, KIF2B, KIF5B, KIT, KLRK1, KPNA1, LGMN, LHB, LPAR1, LRBA, LRIG1, LSM8, LYN, MADCAM1, MAP2, MAP2K1, MAP2K2, MAP2K4, MAP2K5, MAP2K6, MAP3K10, MAP3K14, MAP3K7, MAP3K8, MAP4K2, MAPK1, MAPK3, MARS2, MBD2, MDM2, MED10, MED23, MEF2C, MET, MIS18BP1, MLEC, MNAT1, MOV10, MT-ATP6, MTOR, MYB, MYC, MYL11, MYLK, NDEL1, NDUFV2, NET1, NFKB1, NFKB2, NFYB, NOD2, NOS3, NOX4, NR2C2, NR3C1, NRAS, NTSR1, NUP85, NUP88, OCLN, OGDHL, OR10C1, OR8U8, ORC2, OXCT2, PABPN1, PAK1, PAK3, PAK5, PARN, PARP2, PCF11, PDCD6, PDE1A, PDE4A, PDE8A, PDE9A, PDIA3, PDK3, PDPK1, PEMT, PER2, PEX26, PFDN4, PFKFB3, PGAM2, PGS1, PIAS1, PICALM, PIK3CG, PIK3R1, PIP4K2A, PLA2G12A, PLA2G4A, PLCG1, PLCG2, PLIN1, PLTP, POLR2G, POLR2J, POLR2K, POR, PPARG, PPARGC1A, PPP2CA, PPP3CB, PRKACA, PRKAR1A, PRKAR2A, PRKCA, PRKCB, PRKCD, PRKCE, PRKCG, PRKCH, PRKCI, PRKCQ, PROS1, PRSS2, PSMA3, PSMA7, PSMD1, PSMD2, PSMD4, PSMD6, PSME1, PSME2, PSME3, PSTPIP1, PTEN, PTGIR, PTGS2, PTK2, PTTG1, QPRT, RAB5A, RAC1, RANBP2, RCAN1, RDX, REG1A, RELN, RFC3, RGS22, RICTOR, RIPK1, RNMT, RPL14, RPL3L, RPS27A, RPS29, RPS6KB2, RRAS, RRM2, RUVBL2, RXFP1, RXRG, S100A11, SAA1, SCAI, SDC2, SEPSECS, SERPING1, SF3B4, SH2B3, SHH, SKIL, SKP1, SKP2, SLC22A12, SLC25A10, SLC25A12, SLC6A13, SLC9A1, SMAD3, SNAPC5, SOD1, SRC, ST6GAL1, STAR, STAT1, STAT2, STAT3, STATH, SULT2B1, SUPT5H, TAB1, TBX21, TERF2, TGFBR1, THEM4, TIAM1, TIMP1, TJP1, TNFRSF10B, TNNI1, TOB1, TOP2A, TP73, TRAF1, TRAF6, TSHR, TXN, UBC, UBE2D1, UBE2E1, UCP1, UGT1A1, UGT1A9, VAPB, VASP, VCL, VPS37C, WNT1, XCR1, ZBTB7A, ZFP36, ZNF266

Column: 41467_2024_48953_MOESM6_ESM.xlsx-Table_S3-5-Unnamed_40
Genes (421): ABCA3, ABCB8, ACAA2, ACP5, ACTG1, ADCY3, ADCY8, ADCY9, AK3, AKAP13, AKT1, AKT2, ALCAM, ALDH1A1, ALDH7A1, ALDH9A1, ALOX15B, AOX1, ARHGEF17, ARPC2, ARPC5, ARSG, ASAP1, ATG3, ATP1A1, ATP5PF, ATP6V0A2, ATP6V0D2, ATP6V1B2, ATRIP, BCAN, BCL2L1, BCR, BIN1, BLK, BOK, BPGM, BRCA2, BUB1, C1GALT1, CACNA1G, CACNB3, CAD, CAMK2G, CARD11, CASP3, CASP7, CASP9, CCNA1, CCNA2, CCNT1, CD14, CD80, CDC26, CDC42, CDCA8, CDH1, CDH3, CDH8, CDKN1B, CDKN2A, CDS2, CEBPA, CEP57, CHP2, CHST7, CHUK, CLASP1, CLP1, CNOT9, COL13A1, COL4A2, CPT1B, CREB1, CREB3, CRP, CSE1L, CSF1, CSF1R, CTTN, CX3CR1, CYBA, CYBB, CYP26C1, CYP4F8, CYTH4, DAG1, DEFB1, DHX38, DIAPH1, DRD2, DRD3, DVL2, DYNC2LI1, E2F1, E2F2, E2F3, E2F5, EGFR, EGR1, EGR2, EIF2B5, EIF2S3, EIF3C, EIF3E, EIF3K, EIF4G2, EIF5, ELK1, ELOC, EPS15, ERBB2, ERBB3, ERBB4, EXOSC1, F13B, F9, FASLG, FAT1, FGF1, FGF16, FGF18, FGF22, FGF23, FGFR2, FGG, FKBP1A, FYN, FZD4, FZD5, FZD6, GABARAP, GADD45A, GADD45B, GAK, GALR2, GBP4, GBP5, GCLC, GEMIN7, GMPPB, GNA12, GNA13, GNAL, GNAQ, GNAS, GNAT1, GNB1, GNB3, GNB5, GNG11, GNG8, GNGT1, GNPNAT1, GRB2, GRIA2, GRK2, GSTO2, GUSB, GYS1, H2BC17, H2BC21, H2BC3, H4C16, HAND1, HBP1, HES5, HEY1, HEY2, HIF1AN, HLA-A, HLA-B, HLA-C, HLA-DOB, HLA-DQA1, HLA-DQA2, HLA-DRB5, HLA-G, HOXB6, HPSE, HRAS, HRH2, HTR3B, HTR6, HTR7, HTRA2, IDH3B, IDS, IFI30, IFNA17, IFNA6, IFNA8, IGFBP1, IGFBP5, IL12B, IL15, IL17RB, IL20RA, IL5RA, IL7R, INSR, IRAK1, IRS1, ISG15, ITCH, ITGAV, JAM2, KAT5, KCNA7, KCNJ10, KDR, KIFAP3, KLF8, KPNB1, KRAS, KRT6A, LIPE, LMNA, LPAR2, LSM7, MACROH2A1, MAD1L1, MADCAM1, MAGED1, MAGOH, MAN2A2, MAP2K1, MAP2K2, MAP2K3, MAP2K4, MAP2K5, MAP3K11, MAP3K15, MAP3K7, MAPK1, MAPK3, MAPK8, MBD3, MED12, MED26, MET, METTL6, MNAT1, MT-ND6, MTOR, MYC, MYH14, MYO18A, MYOG, NARS2, NDUFV1, NFKB2, NGF, NOD1, NOTCH3, NRIP1, NUAK1, NUP153, NUP62, NUP88, OCLN, OR1G1, OR4N5, OR7A10, ORC1, OXA1L, PAG1, PAK1, PAK3, PAK6, PARD6A, PCK2, PCYT1A, PDGFA, PDK2, PDLIM7, PDPK1, PFKFB2, PGR, PIAS3, PIDD1, PIK3CD, PIK3R1, PIPOX, PLA2G12B, PLA2G3, PLCB2, PLCB4, PLCE1, PLCG1, PLG, PLK2, PLPP1, PMVK, PNPLA3, POLR2E, POLR2H, POLR2K, POLR2L, PPARGC1B, PPP2CB, PPT2, PRKACB, PRKAR1B, PRKAR2B, PRKCA, PRKCD, PRKCE, PRKCG, PRKCH, PRKCI, PRKCQ, PRKCZ, PRKD1, PRSS1, PSMA1, PSMA4, PSMA6, PSMD1, PSMD2, PSMD8, PSME1, PSME3, PTEN, PTK2, PTP4A2, PXN, RAB4A, RAB5A, RAD51, RAD54L, RAET1E, RALGDS, RAP1A, RASSF7, RBBP4, REC8, RFC1, RGS4, RGS5, RHOA, RLN3, RNF7, RPS2, RPS27, RPS27A, RPS28, RPS6KB1, RUVBL2, RXRA, SCARB1, SCN3A, SELP, SFN, SH2B2, SKIC2, SLC11A1, SLC13A2, SLC16A10, SLC2A1, SLC43A1, SLC5A5, SLC6A12, SMAD2, SMS, SNAI1, SOS1, SOSTDC1, SPI1, SPRY2, SPTAN1, SRP54, SRSF1, ST3GAL1, STAT1, STAT3, STAT5A, STAT5B, STXBP3, SULT2B1, SV2C, TAB1, TAF1B, TAF9, TBL1X, TCF7, TCOF1, TFDP1, TGIF1, TIMM9, TNFRSF1A, TRAF2, TRIO, TRPC3, TTR, TUBB8, UBB, UBE2L6, UCHL3, UGT2B28, UNC5B, UQCRH, VAMP7, VASP, VPS37A, WASF2, WEE1, WIF1, WNT1, WNT10B, WNT2, WNT3A, WWOX, WWTR1, XBP1, XRCC5, XRCC6, YWHAQ, ZNF10, ZNF18, ZWILCH

Column: 41467_2024_48953_MOESM6_ESM.xlsx-Table_S3-5-Unnamed_41
Genes (427): ABCA9, ABCB5, ABR, ACAA2, ACADM, ACTG2, ADCY2, ADCY7, ADCY8, ADCY9, ADD1, AKT1, AKT2, AKT3, ALKBH2, ANAPC4, AP2S1, APOE, ARNT2, ARPC2, ARPC3, ARSH, ATP2B3, ATP5F1C, ATP6V1B2, B2M, BCL2L1, BEX1, BIRC2, BLK, BSG, BTRC, C1D, C2, CA2, CACNA1F, CACNB1, CACNB4, CAPN5, CASP2, CCNA1, CCNB1, CCNB2, CCND1, CCND2, CCNH, CD177, CD8B, CDC42, CDH1, CDH2, CDH7, CDKN2A, CDS1, CES5A, CFB, CFL1, CFTR, CHP1, CHST8, CISH, CLTCL1, CLU, COL14A1, COL2A1, COL4A1, COL4A5, COLGALT1, COX8A, CPT1A, CREB1, CREB3L3, CREB5, CREBBP, CSK, CSNK2A1, CSTF2, CTNNB1, CTSG, CXCL2, CXCR6, CYBB, CYP21A2, CYP26C1, CYP2A6, CYP2E1, CYP2S1, CYP8B1, DAPK1, DCC, DCP2, DEFB121, DHFR, DLD, DLK1, DRD3, DRD4, DUSP5, E2F3, E2F4, EDEM1, EIF2S2, EIF3B, EIF3H, EIF4A2, ELK1, ELOC, EP300, ERBB3, ESAM, EZR, FADD, FAM13A, FCER1G, FDFT1, FGF16, FGF2, FGF22, FGFR2, FHL2, FOS, FOSL1, FOSL2, FOXO1, FYN, FZD4, FZD5, FZD6, FZD9, GABBR2, GADD45A, GALR1, GATA3, GBP4, GCDH, GCLM, GJB1, GNA14, GNAQ, GNAS, GNAT1, GNAT2, GNB1, GNB2, GNG10, GNG4, GNG7, GNPNAT1, GPC1, GPR171, GRAP2, GRB2, GRB7, GSTO1, GYS2, H2BC1, H2BC15, H2BC18, H2BC3, H2BC5, HADH, HAS2, HEY1, HLA-A, HLA-C, HLA-DMA, HLA-DOA, HLA-E, HLA-G, HRAS, HSP90B1, HSPA2, HSPG2, ICAM1, ICOS, IFNA17, IFNA5, IFNA7, IFNGR1, IL12A, IL13, IL1RN, IRS1, IRS2, ITGA2B, ITGAV, ITGB5, ITGB7, JAG1, JAG2, JAK1, JAK2, JAM3, JUND, KCNV1, KIF2A, KLF10, KLRB1, KNL1, KPNA2, KPNB1, KRAS, LARS1, LCK, LCMT1, LIMK1, LMX1B, LPAR3, LZTS1, M6PR, MAFF, MAG, MAGED1, MAP2K1, MAP2K2, MAP2K5, MAP3K14, MAP3K5, MAP4K3, MAPK1, MAPK9, MAX, MBTPS1, MDM2, MED25, MEN1, MET, MFGE8, MGAT5B, MLH1, MOV10, MT-CO3, MT2A, MTRR, MUC19, MYBL1, MYC, MYEF2, NAGS, NAT2, NBN, NDUFB1, NEK2, NFKB1, NFKB2, NFYC, NGF, NKX2-2, NLRP7, NME1-NME2, NMT2, NMUR2, NOTCH1, NOX4, NPC1L1, NPM1, NQO1, NR1H3, NR2F1, NUP153, NUP155, NUP42, NUP88, OCLN, OR2J3, OR4M2, ORC4, PABPN1, PAK2, PCYT1B, PDE10A, PDE1C, PDE2A, PDGFD, PDIA2, PDIA3, PDK1, PDK2, PDK4, PDPK1, PER1, PFDN5, PFKFB4, PIDD1, PIK3C2G, PIK3CD, PIK3R1, PIN1, PIP4K2B, PIP5K1A, PIPOX, PKM, PLA2G12A, PLA2G4A, PLA2G5, PLAUR, PLCB2, PLCG1, PLK4, PLPP2, PNLIP, POLR2F, POLR2I, PPARD, PPP1R1A, PPP2R3B, PPP3R2, PPT1, PRKACA, PRKACB, PRKAR1B, PRKAR2A, PRKCB, PRKCD, PRKCE, PRKCG, PRKCI, PRKCQ, PRKDC, PSMA5, PSMA7, PSMD2, PSMD3, PSMD5, PSME1, PTK2, PTP4A3, RAB4B, RAC1, RAC2, RAD17, RAD9A, RANBP9, RAP1B, RBBP7, RCC1, RCC2, REG1A, RGS21, RIPK1, RPL17, RPL27A, RPL41, RPL5, RPS26, RPS6KB1, RPS6KB2, RRAS, RRM1, RXFP2, SCN3B, SDC1, SEC31A, SELE, SERPING1, SF3B1, SFN, SIAH1, SLC2A3, SLC2A4, SLC30A8, SLC43A2, SLC6A11, SLC6A13, SLC7A3, SLIT3, SMAD2, SMPD3, SNCA, SNRPD3, SNW1, SOCS6, SPARC, SPP1, SRC, SREBF1, SRSF2, ST3GAL2, ST8SIA6, STAT4, STAT5A, STX4, SUPT5H, SV2B, SYK, TAF4B, TBX20, TBXAS1, TCF12, TCF7, TCIRG1, TFDP1, TGFBR2, TINF2, TIRAP, TLR10, TNFRSF10A, TNFRSF8, TNFSF11, TNK2, TNPO1, TNS1, TOMM40, TRAF3, TUBA3E, TXN, TXNL4A, UBB, UBE2D2, UBE3C, UGP2, UGT1A8, UIMC1, VAMP3, VAMP7, VAMP8, WASF1, WFS1, WNT1, WNT10B, WNT2, WNT3, XBP1, XPA, XRCC6, YWHAH, YWHAQ

Column: 41467_2024_48953_MOESM6_ESM.xlsx-Table_S3-5-Unnamed_42
Genes (400): ABAT, ABCB6, ACAA1, ADCY6, ADCY9, ADORA1, ADRA1B, ADSL, AKR1C2, AKT1, AKT2, AKT3, ALDH1A2, ALDH3A2, ALDH9A1, ANAPC10, ANK3, APOB, APOE, AR, ARF6, ARHGDIA, ARHGEF19, ARPC4, ATP2B2, ATP2B4, ATP5F1C, ATP6V1A, AZIN1, BANF1, BCL10, BCL2L15, BGLAP, BIRC3, BLK, BOK, BTC, BTRC, C3, CACNA1I, CACNB3, CAPN5, CARD11, CBL, CBLB, CCL5, CCND1, CCR5, CD36, CD40LG, CD84, CD8B, CDC27, CDC40, CDCA8, CDH1, CDK11B, CDKN2B, CFD, CFL1, CFL2, CHEK2, CHST1, CHSY1, CLSPN, COL2A1, COL4A3, COL4A5, COL8A1, COX15, COX17, COX7A1, COX8A, COX8C, CREB1, CREBBP, CRK, CRY2, CSF2RB, CSTF1, CTLA4, CUL1, CXCL1, CXCR5, CYBA, CYBB, CYP21A2, CYP2A13, CYP4F12, DEFB105A, DFFB, DHX38, DLG4, DRD4, DVL1, DVL3, E2F1, E2F2, E2F3, E2F5, EARS2, EEF2K, EFNA1, EGLN2, EGLN3, EGR1, EIF2B2, EIF2S1, EIF4A1, EIF4A3, EIF4G1, EP300, EPHX1, ERBB3, ERO1A, ETS1, F13B, F3, FABP1, FASLG, FASN, FBXL5, FFAR3, FGA, FGF16, FGF19, FGF3, FGFR1, FZD4, FZD5, FZD8, GABARAPL2, GABRG3, GADD45B, GADD45G, GALNT17, GALR3, GCDH, GJB2, GNA13, GNA15, GNAQ, GNAS, GNB4, GNG3, GNG7, GPHN, GRB2, GRIA1, GRPR, GSTP1, GZMA, H2AZ1, H2BC12, H2BC12L, H2BC17, H2BC21, H2BC5, H2BC9, HADH, HAO2, HBEGF, HDAC1, HERC2, HES1, HEYL, HIBCH, HLA-A, HLA-DOB, HLA-DQA1, HLA-DQA2, HLA-DRB1, HLA-DRB5, HLA-F, HNF4A, HNRNPU, HRAS, IFNA2, IFNA8, IFNAR1, IFNGR2, IGFBP3, IL10RB, IL12RB2, IL13RA1, IL2, IL2RA, IL5RA, IRAG1, IRAK2, IRS1, IRS4, ITGA5, ITGAV, ITSN1, JAK1, JAK2, KCNJ1, KCNJ8, KCNV1, KCNV2, KDR, KLK2, KMT2A, KNG1, KPNB1, KRAS, LCMT2, LMAN1L, LPAR4, LPGAT1, LPL, LYN, LZTS1, MAN1A2, MAP2K1, MAP2K2, MAP2K6, MAP2K7, MAP3K14, MAP3K7, MAPK1, MAPK8, MAT1A, MBTPS2, MDM2, MED20, MGAT5, MLST8, MT-CO2, MT-ND5, MT2A, MYD88, MYH10, NARS1, NAT2, NEO1, NKX3-1, NLRP3, NMUR1, NOD2, NOTCH2, NOX1, NOXA1, NR0B2, NR2F2, NSL1, NTRK1, NUCLEOLIN, NUP37, NUP85, OGDH, OIP5, OR4M1, OR4N4, ORC4, PARD3, PARD6A, PAX4, PCYT1B, PDE12, PDE8B, PDK1, PDPK1, PGM3, PHLPP1, PIK3C2B, PIK3C2G, PIK3R1, PIP4K2C, PIP5K1A, PLA2G10, PLA2G12A, PLA2G12B, PLA2G4B, PLA2G4E, PLCB3, PLK1, PLPP3, PNLIP, PNPT1, POLR2J, PPARA, PPP2CA, PPP3CC, PPY, PRKACA, PRKACB, PRKAR1A, PRKAR1B, PRKCA, PRKCB, PRKCD, PRKCE, PRKCG, PSMA2, PSMA4, PSMD5, PSME2, PTEN, PTGS2, PTHLH, PTK2, PXN, PYGB, RAC1, RAD9B, RAE1, RBBP8, RCAN2, REST, RGS4, RLN3, RNF111, RNF4, RPL6, RPS21, RPS25, RPS27A, RPS29, RPS3, RPS6KB1, RYR2, SAA2-SAA4, SCD5, SDC2, SEC11C, SEC14L2, SEC31A, SERP1, SF3B2, SH3GL2, SH3KBP1, SI, SKIC8, SKP2, SLC13A3, SLC16A10, SLC22A4, SLC30A6, SLC6A20, SLC6A6, SLC9A2, SMAD4, SMAD7, SNAI2, SNAPC1, SNRPD2, SOD2, SPDL1, SPI1, SPP1, SPTBN1, SRC, SRSF1, ST14, ST3GAL3, STAT5A, STAT5B, STK24, SUMO1, SYNGAP1, TAB2, TAF4B, TAS2R20, TCEA1, TCF7L1, TCF7L2, TFDP1, TFDP2, THRB, TIAM1, TK1, TNF, TNFSF11, TNFSF12, TNNT2, TNR, TP53BP1, TP73, TPP1, TRAF2, TRAF3, TRIO, TTN, TUBB6, TXK, UBE2L3, UGT2B4, UQCR11, VAMP8, VPS37A, WASF1, WNT10A, WNT3, XBP1, XPC, XRCC4, YES1, ZNF19

Column: 41467_2024_48953_MOESM6_ESM.xlsx-Table_S3-5-Unnamed_43
Genes (406): A1BG, ABCB9, ACADS, ADCY8, AKR1B1, AKT1, ALDH7A1, AMH, ANAPC11, ANAPC5, AP2M1, ARFGAP2, ARNT, ARPC3, ARPC5, ARRB2, ARSL, ATF4, ATP2B3, ATP5ME, ATP6V1A, ATP6V1B1, ATP6V1D, AVP, B3GNT9, B4GALT7, BACE1, BAG4, BCL10, BDKRB2, BIRC2, BIRC3, BTRC, BUB1, C1QC, C5, CACNA1A, CACNA1D, CACNA1H, CALCA, CAPNS1, CASP3, CASP7, CBL, CCR10, CD3G, CD8A, CD8B, CDC26, CDC40, CDC42, CDH1, CDH6, CDKN1B, CDKN2A, CDKN2B, CELA3A, CEP135, CER1, CFD, CHST11, CHUK, COL12A1, COL4A1, COL6A1, COL6A3, COL8A1, COMT, COX10, COX8C, CREB1, CREBBP, CRK, CRY1, CSF1R, CSNK1E, CSNK2B, CTNNB1, CTTN, CUBN, CUL1, CXCR2, CYC1, CYP2E1, CYP2S1, CYP2W1, CYP4F2, CYTH3, DAPK3, DCK, DDX17, DEFB107A, DERL1, DFFA, DGAT2, DIDO1, DOCK4, DRD5, DSCAM, DYNC1I2, E2F1, E2F3, E2F6, EDEM1, EDIL3, EHMT2, EIF2B1, EIF3C, EIF3I, EIF4A2, EIF4EBP1, EIF4G1, ELANE, ELK1, ENPP1, EP300, ERBB2, EZR, F2R, F7, FAM13B, FASLG, FCSK, FFAR2, FGF19, FGF23, FGF4, FGFR1, FGFR4, FLNA, FOS, FUCA1, FZD1, FZD3, FZD7, FZD8, GABRG2, GADD45A, GADD45G, GAST, GATA4, GBE1, GJB5, GNAQ, GNAS, GNAT2, GNAZ, GNB5, GNG5, GNS, GOLGA2, GPR173, GRB2, GTF2B, H1-0, H2AC14, H2AC4, H2BC15, H2BC26, HADH, HAO1, HARS1, HCLS1, HCN1, HGF, HLA-A, HLA-B, HLA-DMA, HLA-DOA, HLA-DRB5, HRAS, HSCB, HSD11B1, HTR3C, HTR6, ICAM1, IFNA1, IFNA14, IFNA2, IFNA7, IGF2, IGFBP1, IGFBP4, IGFBP6, IL10, IL10RA, IL12B, IL12RB1, IL1RAP, IL2RA, IL2RG, IRS1, ISG15, ISG20, ITGA1, ITGA4, ITGB1, ITGB2, ITSN1, JAK3, JAM3, JMJD7-PLA2G4B, KCNH1, KCNJ11, KCNK10, KCNQ1, KCNV2, KIFC1, KIR2DS1, KPNA2, KRAS, LATS2, LCK, LDHAL6A, LDLRAP1, LPL, MACROH2A2, MAN1A1, MAN1C1, MAP2, MAP2K1, MAP2K2, MAP2K3, MAP2K6, MAP3K12, MAP3K14, MAP3K5, MAP3K7, MAPK3, MAPK8, MASP2, MCF2L, MDM2, MED22, MFN1, MGST2, MIB1, MLLT11, MLXIPL, MNAT1, MT-CO2, MUSK, MYC, MYH11, MYL6B, NADSYN1, NBN, NCK1, NFKB1, NOTCH3, NUP160, NUP35, NUP58, NUP88, OAT, OR2B6, OR2J2, OR6Q1, ORC3, PAPOLA, PAPSS2, PAX6, PCYT2, PDE1B, PDE1C, PDE4C, PDE5A, PDGFB, PDGFC, PDPK1, PFDN6, PFKFB4, PFKM, PIK3C2A, PIK3C2B, PIK3CG, PIK3R1, PIP5K1B, PITPNB, PITX2, PLA2G4B, PLAT, PLCG1, PLCG2, PLK1, PLK3, PMS2, PNMT, PNPLA4, POLD4, POLR2H, POLR2K, POLR2L, POLR3GL, PPARGC1A, PPBP, PPM1B, PPRC1, PRKACA, PRKACB, PRKAR1B, PRKCA, PRKCB, PRKCD, PRKCG, PRKCI, PRKCZ, PRKD1, PSMA3, PSMA5, PSMA6, PSMC3IP, PSMD2, PSMD6, PSME2, PSME4, PTGES2, PTP4A1, PXN, RAB5A, RAC1, RFC4, RGS20, RICTOR, RIPK2, RLN2, RNPS1, RPL31, RPL3L, RPS20, RPS28, RPS6KB1, RPS6KB2, RXFP1, RXFP3, RXRG, SAP18, SDC1, SEC61A2, SELE, SELP, SETD2, SFN, SHC1, SHTN1, SLC12A7, SLC17A6, SLC30A7, SLC37A4, SLC6A12, SLC6A3, SLC6A6, SLC6A7, SMAD4, SMARCD3, SMC1B, SMC3, SNCA, SNRPD1, SNW1, SORBS1, SPARC, SPTBN2, SREBF2, SRPK1, ST3GAL4, STAT3, STAT5A, STAT5B, STBD1, STMN2, SV2A, TAF1, TAF6, TATDN2, TBP, TBXA2R, TBXT, TCF7L1, TENT4A, TERT, THRA, TLR2, TNFSF12, TNFSF12-TNFSF13, TNNC1, TRAF2, TUBA3D, UBC, UBE2E1, UBE2L6, UGT1A6, UGT2B17, UGT2B4, UGT2B7, VAMP2, VPS37D, WASF2, WNT1, WNT4, XIAP, XPO1, YES1, ZNF12, ZNF142, ZNF264
